Paper: PMC9297641 (part 29 of 92)
Source: Rummagene, which extracts columns of genes from supplementary tables. Genes are given as human symbols even where the study used another organism, and not in the table's order.

Column: 12920_2022_1306_MOESM3_ESM.xlsx-GO_gene_sets_used_in_the_GSEA-Unnamed_72
Caption: Additional file 3. GO and KEGG gene sets used in the GSEA
Genes (1690): CAMSAP1, ETFA, DAXX, LMOD3, GSTO1, C4A, CUZD1, FBXO2, TRIAP1, RPL18, TNFSF13, CD200, ALOXE3, BIN1, IDUA, TREX1, NPTN, CD40, LRPAP1, AHI1, CBX4, COG1, PDCL, ASAH1, HK2, NLRP1, NDUFC1, ACTB, ANK3, LRRC8A, MAP2K7, DLX4, GK, GNAI1, RPL6, RARG, SPATA7, ZNF703, ANAPC1, ZWILCH, PNPLA4, PSMC4, GUCA1A, WNT1, TSPO, WRN, NRK, PIGW, COL10A1, ZDHHC1, ZDHHC21, SP100, LMX1B, SULT1A1, FGF9, MAPT, RPL32, PCDHB13, DLL1, RFT1, KIDINS220, FECH, MAP1B, PCBD1, CASP10, MAP2K6, MPZ, CBL, PSMD9, CCL25, PUS1, LOXL3, TLR4, PKLR, TRIM32, TRIM25, ADAMTS13, NDUFS3, ACACB, LRRC14, EIF5A, DPYSL2, DDIT4, PGM3, TRIB2, CFLAR, KGD4, NODAL, EPN2, PDCD5, G6PC3, ACSL4, GYG1, E2F7, NEUROD2, HOXB2, SON, RAD1, CPNE5, PTN, COL4A3, GGCX, SH3BP5, CLIC4, ENPP3, INSR, ERAL1, USP8, AOC3, PLEKHA4, RBM15, MCEE, TEAD2, ABCD1, TUBA8, ARHGEF10, DOCK7, IBTK, SRPK1, KIF1B, PRKAA1, RASA1, MBD5, HAP1, G6PD, STXBP1, LRP5, HMOX1, SMS, NDUFV2, PELI1, TGDS, PPP2R1A, PEX1, COX15, MME, CCR2, CPAMD8, USP30, RYBP, PTGS2, CSF2RA, PDSS2, EDN1, EEF1A2, CPS1, DPF2, INVS, STOM, STK11, GPT, HLA-DRB4, PPP2R5D, BCAR3, UCHL5, RPS27A, RFC3, PTPN6, GSN, LIN7C, RAPGEF1, SS18, DLAT, ARHGEF9, ITGA2, PSMC5, ALDOA, NUP62, RBX1, ALAD, FCGR2B, PEX7, ZBTB16, BAX, DVL2, TTLL12, ITPR3, VWF, UNC13D, YY1, EDN2, NSUN2, PLA2G7, EFEMP2, NCOA6, JAG2, GFPT1, FGF20, CTSW, SLC16A9, TCP1, TEK, ABCD4, EFNA4, DGUOK, BRD2, CA2, SLCO2A1, EXOC7, PKD1, SPHK2, RPS15A, TGFA, ITGB4, ZNF292, IL7R, RPL5, ELOVL2, SCNN1D, ICAM1, MCL1, LARP7, MIF, TAF11, FOXE1, EGFR, JPH2, HTRA2, RNF14, MLYCD, NTRK2, SH3GLB1, ANLN, CARD11, RUSC2, TREM2, MRPS16, ARHGAP21, IL15RA, CCDC47, RBM8A, RPS28, LRPPRC, SCN1B, SNRPB, CNOT1, ANXA3, UNC45A, PPP1R9B, CAV1, TNFSF15, FBLN1, FAM111A, GATA4, GMNN, RPS7, XRCC3, HLA-DRB5, UGT8, RPL8, CDK5RAP2, CAMTA1, IVD, PRKAG2, APOA1, ABHD6, KCNK4, NMNAT3, OR11A1, BST1, PLCL2, AP3M1, CRBN, ACAD9, BRCA1, PIGA, RNF169, U2AF1L4, CYBB, SMOC1, TPR, TUBGCP6, MGP, COP1, PTRH2, DUSP22, PHF6, RFPL1, MBD3, NLRP3, SPN, RAF1, PES1, FAP, YTHDF1, NME1, ARHGEF2, ZDHHC20, PCM1, PAX7, MYH7, GTF3C5, CDKL5, THBS1, COL8A2, RICTOR, PHOSPHO1, SEMA3A, SLC30A8, XPNPEP3, AIFM1, VIL1, PKP2, MAML1, ARHGAP27, NBEAL2, FUT4, DYNLT1, STAT5B, GPC1, PSMD11, ZC3H14, DNM1L, REXO2, PPID, HINT1, SLC17A5, GLI3, NLGN2, STK3, TTN, FCER1G, SSR4, DMXL2, GNA15, ALKBH8, TNFRSF13B, AIRE, EIF4ENIF1, TNNI3, NSF, OBSL1, AMIGO1, EPHB1, DDX59, SMARCAL1, DAPK2, TIPARP, LAPTM5, TCN2, GNB5, NCK2, CCL19, ALOX5AP, RPS27, MYF6, SLC3A2, MACF1, FER, FEN1, FXYD5, SHOC2, EXO1, PEX26, SKI, PSMD3, TLR9, PSD2, RPL38, SKIC2, NDUFA9, FRMD4A, CASK, TGIF1, PITX2, PDE4B, MAP3K1, CDH1, FOXC1, PPP3CA, CHD7, HDDC2, HMGB1, FZD5, ZNF304, SIX3, CLCF1, F8, TRIM54, IKBKG, WAS, MYOT, TSC1, SEMA3C, VPS13D, IL10, FASLG, DCX, PFKM, HLA-A, WTAP, SYT17, PURA, TRPS1, CHSY1, PRNP, CD28, PHC1, PFKFB2, BGLAP, CYBA, CTCF, TDG, SCAMP5, AEBP1, YIPF5, HMGA2, EPS15, VAMP2, PIM1, MAB21L1, DLST, FAH, BCL2L1, KCNAB1, RARA, FOXP3, ATR, HLA-DPB1, CHFR, KLHL9, DCTN1, KIF1C, EXOSC4, RPL9, NR3C2, ITGAV, HHEX, NTF3, SIRT1, RASGRP1, FOXH1, GTPBP4, CXCR4, PRKCZ, PSMA6, LEPR, FANCE, CAPN3, PIR, THUMPD3, KRTAP12-4, NADSYN1, CYP1A2, SLC2A1, ATP8B1, COG7, CCDC51, TOP2B, COL1A2, DRD4, PITPNM2, EGF, DKC1, MTHFR, SLC12A5, MAP2K5, XPA, PTPN22, OTUD6B, RORA, CLPP, ZMPSTE24, FOXF1, RAB27A, TTLL11, CHCHD6, NOTCH2, HCK, ESPL1, MAP3K7, VAMP3, ACSBG1, FZD2, BMP7, CYB5A, FAT4, PRKACA, GNB3, PYCARD, GAB2, DOCK1, IRF6, SCAMP1, ACTN4, RAB3GAP1, SCRT2, SYNE1, RPS26, ROM1, EPS8, MYO1F, SOCS2, ALX3, COL12A1, DNAI1, GAPDH, TRAPPC4, DLG4, CPLX1, SMG1, GOLGA7, MYO1C, MARS2, MEGF8, XRCC6, TARDBP, POLN, RBPJ, FZD7, BTK, CD81, MAP3K5, CNTN2, MNAT1, TRAIP, TGFBR2, MRPS34, STAR, TARBP1, CDK5RAP1, TACC1, TTC7A, CDH15, SPRY4, CUL3, PKD2, CDCA8, PLEKHB1, RAC1, ST13, YAP1, NDUFB6, MAG, RBM4B, SHOX2, PIGB, TXN2, SAMD14, SLC27A1, SYT11, GFM1, LAMA2, IL21, SPAG11A, MSH5, PHOX2B, ALDH3A2, CDKL3, HYCC1, CDY1B, ATXN1, SLC12A6, ABCC1, FNTA, FCGR2A, ERF, GADD45A, TUBB6, TFIP11, OR4C12, RAB38, FYN, PDGFRB, BCR, MYLIP, DGKH, IRS2, WNK3, SLC25A24, CD274, GALNT2, GSTM2, SHH, PSEN1, TNFAIP3, TBCE, CHAT, BCL2, FLNA, YBX2, SMARCA2, CHORDC1, PSMD6, MED12, MMP9, KCNAB3, MCM2, SYNE2, MAK, GALNS, CLEC7A, IL4I1, PRPF8, VAC14, OR10J1, COG8, KIF20A, MAPRE1, HPS1, IFT20, DCK, DCHS1, KALRN, LINS1, DDI2, FGF2, CD4, PHIP, MRPL20, CYP26C1, CDC14A, CDC7, PSMA1, NOTCH1, LBR, MEF2A, NEUROD6, UCHL3, GGH, PLRG1, ABCD3, HADHB, ZC3H12B, DNAH17, ZFYVE27, GPC3, MX2, TCIRG1, HEXB, GDF5, AMFR, NDUFS1, FIBP, DNAJC19, B4GALT6, GORASP1, TWSG1, SEC24D, LRP1, SFTPB, COL11A2, MYSM1, MASP1, DDX3Y, GNPTAB, DPPA3, MYO1G, FTL, LDHA, STAT3, CAT, LDLR, TP53INP1, STX1A, PTPN11, PSMB2, PMS2, KYNU, STX7, AMACR, DTX3L, PLXNA3, CCNG1, MKS1, NAGLU, TSSK6, SLC25A3, TMCO6, MTMR3, ATP6V0A2, ERCC6, HSPD1, SOS1, MLH1, SNPH, SLC30A10, CTSS, B3GALNT1, PLVAP, FUT8, PFKL, NFASC, ROPN1B, CLCN7, NDUFS2, NAGS, NUPR1, GTF2H2, SPCS1, GBP2, NID1, CCL3L1, MYCBP2, TM9SF4, PAG1, TSEN34, SLC18A1, CUL4A, CSNK1D, VIM, KLRK1, BRSK2, EPHA3, DHX37, SDCBP, MKRN3, ZCCHC4, NSUN3, PALM, CALM3, MBTPS1, SEC14L1, PIGY, GALC, FOS, PPP2CA, ENPP1, NKX3-1, AXIN2, SDHB, MSRB2, ADAM17, NARS2, RAB21, INS, IGFBP6, JAK3, PROK2, GPSM2, VAPA, SRF, EZH2, MVD, TTYH2, USP33, MFGE8, ALK, ALOX15, HERC2, EPHB2, GSS, HOXA5, TLN1, HGD, MYOCD, NXN, ARRDC1, PAX8, C9orf72, UBE3A, LRRC32, USP9X, CRYM, SDHA, ARF6, KCNQ2, RAD51, HPN, CFAP418, GRK4, SSBP1, PCYT1A, NGLY1, CBX8, PIN1, LEP, MTMR1, TTL, VPS4B, CACNB3, NKX1-1, ACP5, CD79A, GAS1, APCS, GMPPA, KRT10, PTCH2, SMARCA4, PSD4, SOS2, PAPSS2, SELP, NUP85, SPHK1, ZNF335, COX10, ST6GAL1, IVNS1ABP, NDUFC2, SQSTM1, IFT57, DNAJB11, ALOX12, PEX3, ASXL1, SEMA5A, ASNS, MPV17, AP3D1, PBK, SV2C, OPTN, TRPM4, SDHD, RABIF, INSIG1, YTHDC1, PPP1CB, TIMP4, AUTS2, SHANK3, AAAS, ADAMTSL2, SLC24A3, DCC, ADSL, MRAS, GLDC, GFI1B, ASCL1, IPPK, ARID2, COMT, RSAD2, ACVR1, KRTAP27-1, COASY, TGFBR3, PIGG, MPST, ACOT1, IFT54, RANBP1, ATP6V0D2, HEG1, EPB41L1, RPL26, TRIM37, ROCK1, EXT1, PHKG2, SURF4, DDHD2, CTSB, MARVELD3, MCM8, ITPKB, IRAK2, CLN8, GFM2, OR4D5, PLXNB2, HES6, SIN3A, TACR3, SLMAP, TBX3, RYR1, SPTB, FANCD2, GNAS, PEPD, FANCG, NDUFA1, ANXA1, FOLR1, RPL27, RB1, USP38, KCTD17, PLAA, CTNNB1, EXOC2, GCG, GDI1, ANKFY1, CSPP1, DMPK, RPS3, ING2, BUB1B, GBA1, COL1A1, SCYL1, ATF1, HDAC10, GPR137, ADAMTS10, JPH3, JAM3, APLN, GTF2H5, OR6B3, SLC26A2, MEF2D, CDK5R1, PORCN, MPL, IL6, BMP6, SNTA1, MAX, VAMP1, LTA, ME1, AKT1, MMP8, TBC1D23, RNPEPL1, DGKQ, SLC26A5, SMAD3, MUS81, PMM2, POU3F4, AXL, HAAO, EFNA5, NDN, SOD1, NPC1L1, CFH, TERF1, ZNF350, PRDM5, TMPO, DLG2, TFB2M, RFC4, B4GALT1, STAG2, SMURF1, ZDHHC17, FKBP4, RPS10, NUP98, KIF7, MDH2, RUVBL1, PEX11B, CNOT7, FDX1, IL6ST, MMP2, TIE1, MYF5, RPS17, KISS1, TRAF5, HSPG2, ACTR10, CBFB, GRB2, GLI1, DISC1, KCNMB3, SHMT2, THOC5, HSPA1B, HDAC1, SNCA, PRKCG, MTNR1B, FHIT, C1QB, WASL, TNNT3, RTEL1, DPP4, TCOF1, ACTN2, GOLGA4, SPTBN2, NUP54, NFKB1, PIK3R1, FLNB, RPS6KB2, ELMO1, MEF2C, DNAJB2, NCOR1, ADIPOR1, MAPK9, PHLDB2, YTHDC2, IL1B, ZC3HAV1, RNF113B, VRK1, GPD1L, KRAS, CMTM6, TTC8, ITGAE, SLC35B2, ARHGAP4, LIMS1, PRPF19, GLRA1, ADIPOQ, RPS3A, UBE2A, TEX12, LGALS9, HEBP1, TRAT1, PAN3, ABCA1, ARRB2, DCP1B, ATP2B1, BIRC6, PSMB3, ANXA2, PDE4D, YWHAB, MGRN1, GRN, ACVR1B, ADA, MTM1, CCDC40, CEP63, PNKP, LEF1, ALDH18A1, ARL6IP1, MAP2K3, RALB, SUPT6H, PIK3CD, FIP1L1, B3GALT4, DPP8, ZIC2, PECR, POLE, YWHAE, STAT1, IRF2BP1, GSTM3, PICK1, UBTF, PTPRR, TGFB1, S100A8, ITGA7, SREBF1, SOX12, NRIP1, MCTP2, DEFA1, MOSPD2, ATP6AP2, NFKB2, CCDC28B, DKK1, PKP1, DNMT3A, PLA2G4A, IRS1, PEA15, RIPK4, KLRC4, PAM, SLC18A2, RCC2, HYLS1, DNAJC8, USP45, UCN, TAF3, MTBP, NRAS, SFRP1, NR2E1, SYP, FGFRL1, PSMD7, TERT, SIRT6, DHX36, POM121, TSPAN17, SRD5A1, BCL6, VPS13B, SLC1A4, RIPK2, IFNA21, TRIM68, NUMA1, AKT2, VPS4A, SLC25A5, HDAC6, CAV2, TNPO3, FLT3, BAIAP3, CHRNE, PTK2B, STX17, ERCC1, STEEP1, PRKDC, OFD1, ATAD3A, NPR1, NCBP2, LSM2, TCF12, RABL3, SLC12A2, MYOG, ECH1, MPO, SLC67A1, PYCR2, CYP2U1, MAP2K1, HECW2, CD302, HOXB9, PLA2G10, HIVEP2, SLC3A1, TGIF2, SIX4, HSPB1, GAMT, FOXP1, TMEM70, BCL2L13, GEMIN5, HCFC1, LRRC40, ARRDC3, CPT2, ISG15, DHX30, SEMA3F, DYNC1I2, MAF, RIT1, MINK1, VPS53, TGFB3, JAK2, MAPKAPK2, TP53, HLA-DOA, POLR2H, SLC44A5, TTLL3, CLASP2, MMP1, VPS18, CDH2, APP, SNAP29, ELN, DNMT3B, AGRN, ALKBH5, CASP8, PCMTD2, FAAH, IFITM5, HCCS, MRPS22, DPY19L1, TLR2, ADNP, WDR35, SAMHD1, HSPA5, KCNJ2, IL12RB1, UGCG, COL13A1, EREG, TBX20, DES, PMS1, PSAP, SLC15A1, GMPPB, VPS35, MECP2, MRPS6, ASRGL1, CACNG5, FBXO31, GNAT1, FTSJ1, RAB20, KIF22, PHACTR4, STOML2, FGF23, CLN6, MID1IP1, MPP1, SENP2, CTTN, IRAK1, RBBP8, OTOG, C1QBP, CKLF, GSTP1, BSCL2, SIRT2, TFDP2, TUBB2B, CCNF, RPLP1, ANGPT1, LAMP2, GLCE, ITGA10, TCF20, ABL1, PPARG, WNT11, SEMA3G, HGF, IARS2, TAF1, SULT1E1, STXBP2, ALS2, EHMT1, CASP2, ANKS6, PSMB6, DUSP8, MVK, EPAS1, HSD11B1, XRCC5, SRP54, POMT2, RFWD3, GLS2, NF1, BUB3, AKR1C3, ALG6, PRKAR1A, CD3E, NUP93, LAMP1, PSMA3, DYRK3, ACE2, KEAP1, KRT24, DRD3, USP22, NTSR1, MALT1, MEN1, SH3BGRL2, SLC8A3, TRPC1, NFIB, PSMD10, GPR65, SBDS, CD1E, RAB11A, PSMB9, GAS2L2, NIPBL, FGFR3, MCOLN3, CASP3, HIF1AN, CCL21, PROP1, HLA-DPA1, SLC25A11, PLA2G3, POF1B, PAWR, BRCA2, ROPN1L, DEDD2, MAPK1, CFL2, HCLS1, CYFIP1, P2RX2, GPM6A, SHMT1, EIF4G1, POLR1E, IKBKE, ENO1, SV2A, EPHA4, COL9A1, NDUFAF1, ARID4A, TAL1, POMT1, CNIH2, PNPT1, EXTL3, NRP1, TBC1D1, RFC5, TUBB3, SMC3, TP53BP2, SMAD7, SH2B1, GPC6, MYH9, PTTG1IP, NUP88, VAV1, GSTM4, PNRC2, KCNN4, TACSTD2, F2RL1, CORO1C, IL7, MBTPS2, SLC22A5, HIP1R, DNAAF11, HP, HTR3C, ARRB1, SPAM1, PDGFA, PHYH, ANG, KLRD1, CDC6, CXCL5, GRAMD1C, ERCC3, NME2, F11, RUNX2, BRAF, TBC1D24, PELP1, TBL2, PPP1R2, OPA1, U2AF1, PHGDH, PF4V1, C4BPA, FOXJ1, BAD, DDOST, MPG, IDS, PLXNA2, UBE4A, KRTAP5-9, UMPS, PDCD1, GRPR, TIAM2, FBXW11, PSMA5, DHCR7, CEP152, ATP6V1E1, UBIAD1, TRAF7, FANCL, LETM1, GATM, ITGB5, IRF4, KCNJ10, MRPL9, SERPINF1, RC3H1, PAX2, KIF14, BAZ1B, ZNF81, ETV2, NTRK1, NNT, MMP21, TRAF3IP2, GOT1, ABCA2, POLA1, PAK3, PLAUR, PIK3R4, TXNL4A, IGF1R, RHOA, NINJ1, ATP7B, BMP2, EXT2, CALR, DYRK1A, PCSK9, EIF2S1, LSS, HIF1A, POU2AF1, ATRX, HYAL2, COL6A1, P2RX1, RGS2, NOG, PIK3C3, TMCO1, SEMA4A, APC, CCND1, POLR3D, SPATA13, LIMK1, DVL3, TMEM38B, STIM1, SLC7A5, PVR, SCN5A, DACT1, CACNA1A, LRP6, NEK1, NHERF1, ATM, SFRP2, JMJD1C, DCLRE1C, SLC25A4, FUCA2, CASP8AP2, FKRP, TK1, ARG1, ATIC, PODXL, ACVR2A, CXCL9, PPEF1, PTEN, NEB, PDE8A, ERCC5, MRPS28, POLR3H, PSMD5, WDR4, CDKN1C, CD3G, WNT7A, ZFYVE1, CHMP4A, IFNGR2, MAPK3, AIP, RNPC3, SNW1, SRC, PRKCI, ATP6V1E2, SOSTDC1, ELOVL4, NEUROG1, AK3, PAK1, SPAG1, NMT1, FBLN5, SIRT4, ATXN3, NHERF4, TLE6, METTL3, TRIO, PSMB4, WBP11, PPIB, LTF, HRAS, EPHA8, KCNMA1, HSPA1A, RAD21, ABHD5, AVP, NFIA, ITGB3, MOXD1, AURKB, S100A13, MX1, FANCC, SLC20A1, IFIT2, ZNF513, MYOC, SPTA1, COL4A1, MSH2, USP14, GATA1, POFUT1, CIITA, CCNB2, IKBKB, SIRT5, DNM2, LAMB3, SLC13A5, SERPINB10, CORO7, PTPN1, LMNA, SGPP1, YES1, ICOSLG, NRGN, DDIT3, HLA-DRB1, FFAR1, POLG, THRAP3, RAC2, WFS1, MFN2, ARL6IP6, LGALS3, ERCC8, NOS1, TFDP1, DVL1, KRT16, WNK1, GNA11, RPS6KA4, HIPK2, CWF19L1, CD74, SEMA3B, PPP1R1B, FHL3, JAG1, FXR1, SYPL1, PIK3CA, CD55, FGF11, RERE, IGLL1, DOCK8, OR2B6, MRPL23, IPO11, LEFTY2, SLC38A4, TMEM106B, COL18A1, SLC25A1, ARL2, POMGNT1, TOR1A, MFAP5, GABRA2, FCGR2C, IL12A, DONSON, IFT80, HDAC2, VIP, CDC16, MNS1, CYP2F1, TTC21A, INHBB, GOLGA2, F13A1, TNF, KCNIP2, GRM2, CCDC8, P4HB, PTPN23, GNB1, FBN1, ZNF580, WWOX, SCRIB, AKR1D1, BCAS3, ATN1, RBBP7, TOMM22, TMCC1, CCNE1, XRCC1, MAP1LC3A, KCNS1, ITK, IQSEC2, RFX5, YWHAG, KCNS2, ESRRB, RAN, INSC, PLCG2, DAG1, GP1BB, TRPV3, TRH, PFKFB4, IFI16, GRSF1, HSP90AB1, KDELR2, HMGCS2, IDH2, LAMA1, RACGAP1, LIPE, PSMB1, RRM2B, CTLA4, KLF5, MYD88, WNT6, PEX14, ANKRD11, DNAI2, CDT1, PDGFB, SRY, PINK1, CLDN2, MAOB, C6orf120, SUMO1, UQCRC2, SMO, SLC26A6, NOTCH4, PSMC1, SNX12, GLB1, PRPF31, IL17RC, DEAF1, GRIA3, MAN2B1, HLA-DRA, KRTAP21-1, HPRT1, AFF4, COTL1, MOCS1, FGF13, WNT3, UQCRFS1, NMB, SETBP1, GUSB, CUL4B, FKBP10, INSM1, RELA, CAV3, PPP1R12A, SMAD4, TFR2

Column: 12920_2022_1306_MOESM3_ESM.xlsx-GO_gene_sets_used_in_the_GSEA-Unnamed_73
Caption: Additional file 3. GO and KEGG gene sets used in the GSEA
Genes (1740): BRSK2, LIPE, GPR132, ASPH, CNOT1, OR10H3, CDC50A, USP7, CASP10, PLOD3, PSMD4, G6PD, SYP, CHST11, HOXB7, MAP2K5, MAGEA3, FOXP1, WRN, TWIST1, STAR, PHLDA2, RHOBTB2, STRC, TPR, MTR, WDR35, PLCL2, PMM2, SSB, RPS28, SIRT4, POLE4, IQSEC2, PKLR, B4GALT5, ZAN, TMOD4, TRIM8, MYO1E, ALOX5, LIF, QDPR, ITGB1BP1, PPT2, SLC11A1, CCL3, TRPC4, SCN5A, PRDX2, PRDM5, PDE8B, TXN, SLC4A8, TSPO, CCDC91, PSMA4, CLDN1, MAPKBP1, PSMD12, VPS13A, STX8, LIG4, PFN1, RPP25, CEP57, BUB1, RAD50, PROKR2, ANAPC4, DNAI1, CLN8, DCLRE1C, MRPL49, GALC, ATXN3, CYP2J2, HLA-DQB1, NEK8, DKC1, FHOD1, CCDC8, SLC9A7, PPM1A, CPSF3, SLAMF8, HSPA1A, COMT, CLDN5, UBE2A, HPRT1, GGH, CD247, GADD45A, DVL3, ANXA6, SAMD4A, NTRK2, PSMD8, GABRA4, AXIN2, TCF20, DSCAM, ANXA4, COL13A1, C4BPB, ZBTB16, AKR1B1, TP53, MRPS16, CDH2, LGALS9, MYOD1, ATP7A, SNX10, KCNK4, CAPG, MTCH1, GAS1, GHSR, SLC26A2, MYF5, DLG3, TSPAN15, TCP11, LYN, OR8D1, CFH, SLC37A4, POMGNT1, ZBTB7B, CNIH2, PRPH, TMEM39A, PFKP, GNS, ST6GALNAC5, PCSK1N, GLB1, NR1H4, CLASP2, SUPV3L1, TAPBP, BTG2, FLRT2, SOX18, SPEN, PAXIP1, ABCC9, OR4F3, ELOVL1, ITGAL, FANCG, MEF2D, LRPAP1, MX1, DYNLT3, AGXT, EXT2, SNRPN, USP30, CCL2, IL33, CHRNA9, CRLF3, ATP2B4, SVIL, PTPRC, CRX, DUSP1, ALOX15, DPH1, ACADM, ZNF683, BRF1, ITGA1, IRF3, NOTCH4, NEFH, BOK, POLG, RHOBTB3, DYNC1LI2, SMARCD1, MAP2K2, PLEK, DSC1, HPR, SIM1, GTSE1, FGF9, RAB11A, MMP1, SNIP1, TXNL4A, ARRDC3, STXBP1, GNA14, RPS15A, DEFA1, MRPS18A, SLC9A1, PKD2, CHMP2A, SLC29A4, MRPS5, MEN1, HSPG2, RAB3A, SYNPO2, XRCC2, EDNRB, DYM, WDR26, CREBBP, CXCL12, PIK3R2, GCSH, HS6ST1, POF1B, ANXA2, PIGC, ATP6V0D1, CRYZ, COL1A2, SETX, FECH, SERPINI1, MYOCD, NDUFC2, SREBF2, POLR1B, KCNQ1, ZNF675, NPR2, PSMC5, MLKL, PLD2, STIL, TYROBP, DEAF1, RWDD3, HCK, STEAP3, TTC8, SYT11, GNAI2, ETS1, CALCR, MAPRE2, KRTAP21-2, MDM2, SIRT1, SMARCA4, CDC20, BCKDHB, MKS1, PSD, PEX7, TDP1, B3GALNT1, ITLN1, CHMP6, CD47, SLC2A1, FOXE3, HSPA1B, CASP2, FAT4, SNCA, EPOR, HLA-DRB3, SLC8A2, SLC12A5, MLH3, MEF2C, SPTLC1, CYP2W1, HSPA5, PHF6, FZD2, CRTAP, GNG3, NRG1, ZNF513, PSMC3IP, CAV2, MX2, PEA15, IKBKB, NF2, PPIL3, SMARCC2, FCN1, IL10RA, ENPP1, PTN, YY1, CLASP1, NOL3, BTK, ZMYM2, NPFF, KRT6A, TAOK1, GSN, TFRC, PIWIL1, TAF1A, ZDHHC14, MAP1A, PCYT1A, DEFA3, GTF2H3, NTRK3, SLC5A9, ARF3, SET, NFKB1, CD3E, SUMO3, IDUA, MCTP2, ARHGEF18, SLC35A2, INS, CALR, HINT1, UCP1, RGS12, MSN, HYAL3, NUPR1, USH1G, MAN2A1, ARL6IP1, FERD3L, PDGFA, EPS15, SEMA4A, NRP1, ADIPOR1, FZD9, SLC16A2, MAP2K6, RACGAP1, RIPK1, TREM2, PTPN2, PPARA, MAP2, TRIP13, PDGFRB, PLK4, B4GALT4, ZDHHC22, FGF13, STAG2, FBXW2, MEGF8, CITED2, SFRP1, GRIN1, ARHGAP26, FANCL, PDE8A, F11, CEACAM6, GDPD1, LSS, NTRK1, HMBS, ABCD4, HDAC2, HLA-DPA1, AKT3, EXT1, DHX36, RBM8A, WDR4, CACNA1D, ELK3, RFX5, ASXL1, TBX22, MTMR3, ESRRB, FABP1, PSMD7, ICOS, COG4, EP300, NUP155, CREB3L2, APEX1, FARS2, PEX13, ERRFI1, ARRB1, GPX1, DENND1A, AKT2, NEK1, YWHAE, LIPF, KMO, LMBRD1, MAD2L1BP, ACSL3, DHCR7, HM13, ALG12, P2RX3, OR12D2, ENTPD1, VWF, SPTBN1, ALG8, EIF4E, OFD1, U2AF1, PPP2CB, SMARCE1, TBL2, TFG, BCL6, FKBP10, LTB, PPP1R9B, ALDH18A1, RAD51, CDK5R1, BRSK1, SLC5A3, APOL2, RERE, MTHFD1, DPF2, GP1BA, YWHAH, DHDDS, PSMC6, ATP2B3, DALRD3, DNMT3B, DCP1A, TPM2, FREM2, TBC1D23, GTF2I, IGF1, GIT1, HADHB, SLC12A2, EWSR1, XYLT2, SNX6, HSPD1, POLR2D, STX1A, AURKB, NDUFV3, KLHL25, TMEM17, GSK3A, MYH10, TRMT1, SLC38A1, ALDH3A2, GPR15LG, MCM3, B4GALT1, CASP3, FBXO44, LRP1, MUC1, ICAM1, COQ2, CPT2, MMP14, ACTN2, CDC42EP4, CYP4F12, GALNS, CLIP1, RAF1, HLA-DRA, NHLH2, MMP3, PHF1, PTPN1, TRIM28, COL4A1, KRT6C, WNT7A, FCER1G, SPTAN1, DCTN1, LIPT1, PRDX6, GP1BB, CCBE1, EBP, VAMP8, SIRT2, INSR, EIF2S3, GAS2L2, PEX6, CCL4, CUL3, GSTM4, RAB27A, BARD1, FCHSD1, ACAT2, DDA1, LCE4A, SCRIB, CREB3L1, HIVEP2, ATP2A2, SYCP3, GALNT3, CYP2R1, CAD, FLNA, NDEL1, RANBP3L, NTF3, GYS1, LEPR, NEK2, DR1, RSRC1, USP6, LHX4, CACNA1A, ITGA6, ERN1, BAD, SLC39A13, PKP2, MACF1, ATG5, PPP1R3A, MPP1, BCORL1, COX10, BBS4, IRAK1, RSPRY1, BST1, PLA2G7, DHX37, PACS2, PLXNA3, KISS1R, INPP5E, FKBP4, PTX3, RNF6, ELOVL5, OTUB2, STUB1, GCDH, IK, DOCK2, WT1, NUMA1, LHX5, NXN, EPHA3, BCL2L1, MYB, PIN1, PDXP, YWHAG, PUM1, NCSTN, RICTOR, SDHB, XRCC4, ERCC6, IFIH1, CSF2RA, ING2, PLA2G6, UGP2, LMNA, EPS8L3, ZC3H14, CHMP4C, ACACB, DIAPH1, CLEC7A, ITPR1, SAMD4B, SIX3, RPS9, PKN1, AQP2, MYO1B, FLT3, PMPCB, TACR3, NDUFB7, CAMK2D, ALDH1A2, PIP5K1C, PREPL, MAN2B1, SMARCB1, TMEM67, DNM1L, GATA4, KCNK6, RPL10, HBA1, CDC14C, NLGN4X, FABP5, LCK, GNAO1, POLR2I, IGFBP2, CRIPT, ERCC1, DNAL1, RBM15, TNFSF15, LCP1, PPP2R5E, MSH2, FGF11, TAF10, IMPG2, ANK3, NUP210, RTN4, ODC1, CTLA4, SLC22A1, NUP153, SHH, CD6, GK, RBX1, FBLN1, PSMC2, KCNJ5, RPUSD2, DAAM1, KRT18, SLC4A1, GATA2, CR2, HLA-DOB, SGCB, RDH5, SLC6A15, PDGFB, FIP1L1, HGS, IFIT1, TUBB2B, FBXO7, BBS9, BCAS3, CD40LG, PLN, UQCRFS1, RAC2, PSMB4, DENR, CPSF1, CDC42, COG7, DPM3, FZD5, ITGB5, MAD2L2, RAB18, MECP2, WIPF1, ELN, B2M, ZNF24, PHC1, THG1L, MAP3K7, UCN, NME1, SLC39A14, RFWD3, PANK2, INHBB, PRDM8, RPL7, BRCA1, KIR2DL4, OBSL1, XRCC5, ADAMTSL2, CYP4F11, MAPRE3, GAA, CCNG2, HLCS, HERC2, SPTBN4, ACSL5, PPP5C, ACADVL, ADAM15, TMEM9, HAAO, PYCR2, ACTB, FASLG, SYK, EPHB1, ATP1A3, RDX, ELAVL1, EIF2AK4, ERCC2, TGFB3, APP, PRKAR2B, COL18A1, PCCB, ACP6, ARG1, ZNF449, F5, COG8, KRT1, ABHD8, PGM3, PTPN13, GEMIN4, KCNJ10, TNFRSF1A, PLXND1, CACNG8, FOXB1, NF1, BRD4, GADD45B, MYD88, CYP1B1, GTF3C4, MLYCD, CTNNA2, SMS, PCTP, SOCS5, ENTPD7, MICAL1, GFPT1, PIK3R1, SLC1A3, SATB2, SYT5, INPPL1, ACTG1, EGR2, LGALS3, RALY, LTA, BIRC5, PSAT1, MGAM, SETBP1, NCF1, B3GALT2, SERPINE1, SYT8, AGRN, SCP2, COL11A1, GANAB, RGR, AIPL1, TSSK6, PIGN, ELOVL2, CBR1, EPS15L1, CSNK1E, REEP3, TBX6, TSC1, STS, FKBP1A, FTL, EHMT1, COASY, GHITM, MLLT3, PSMA2, RELN, DDB1, SOX4, FOS, WNT1, OPRM1, ASNS, G6PC1, GCH1, GZMB, FADD, SLC1A5, NR0B1, SLC40A1, ROCK1, PCDHB9, CEMP1, FOXD2, HAO1, EFNB1, MAPT, FGF21, DTX3L, PPP2R3C, EIF2AK2, NOG, RIN2, PNKP, ENO2, PYCARD, KCNH6, HDAC9, UROS, GPX4, ANAPC1, MED12, PSMB5, POLR1C, ZNF365, CLEC12A, PPM1D, COLEC11, CHST3, NCOA4, DIP2B, FBLN2, AIP, NARS2, EGF, MASP1, CORO1C, DGKQ, ESPN, CBL, POLE3, NUMB, NTSR1, ACSM3, WFDC10B, CCNB1, SLC27A1, ATXN2, PRKD2, ITGB4, EFNA1, IQGAP1, SART1, FLCN, EIF4G1, FANCD2, CEP290, TNF, BTRC, SDC1, AMN, SDHA, DCP1B, SDAD1, CBR4, MCL1, CASK, ATF4, ARPC1B, COXFA4L3, RGS4, THAP4, RPS7, SOX8, TRIM35, SNAP25, TMEM63A, AKAP4, ITCH, SP1, WNT9A, ARID5B, UBE3B, MBTPS2, ITGA2, RAB12, OPRD1, APC, HBB, DLL1, COBLL1, ATG16L1, TPCN2, GOLGA4, ADAM17, SMARCA2, KCNAB2, NUCKS1, DGCR8, FRG1, METTL4, RGS1, AP3B1, FOXJ1, CNGB1, RPL5, IFT54, AKAP8L, ETFDH, CHD4, TRAF7, RANBP17, PBK, NAGA, PPP1R9A, MTMR2, TAP1, MAP1B, TAF1, FOXH1, FGFR3, BAX, UPF2, FBF1, NUDT9, NOTCH2, GBA1, FGD2, MYH9, CCL20, VEGFA, CUL4A, UBE2O, HLA-DPB1, SEMA6D, RPL10L, EPHA4, TLR2, TUBB2A, NPHP3, EPHA10, TRAF6, HLA-DMB, MAS1, RPL24, IL7, ADA, TXNL1, DYNLT1, PIGX, JMJD1C, RPS6KA6, CALM2, CCND1, PKIA, RAN, FZR1, JARID2, GLA, ARL8B, CAT, CYFIP1, PEX14, TRO, CRLF1, PMPCA, GUCY2F, DRD4, HLA-DRB5, UBE2T, PORCN, B3GAT3, HLA-B, GNAQ, IL6ST, TPM1, USP33, PSMB2, COL5A1, CHD7, IFT52, COX5A, ATM, SETDB1, IL4, PUS7, SCNN1G, SRPK2, ADSL, HOXD13, NRXN2, UCP2, PIK3R3, POR, RPLP2, PSMA7, HMBOX1, AIFM1, DHCR24, USP9X, TALDO1, ZNF93, PRKAA1, HOXC4, DNAJC13, CHD8, NDUFA1, KCNS2, GRIN2A, GABRG3, SLC5A5, SYNE1, NGLY1, TRPV2, MYO1C, METTL2B, MDFIC, PRRT2, DLST, PRNP, PARP14, PIAS2, NUP43, XYLT1, DAPK3, SAXO6, CTH, S100A8, CLCN7, TCN2, HIC1, ITPKB, RNASET2, ATP6V0D2, AKAP9, PSMC1, HLA-A, MRPS18C, IFT88, LTF, RFT1, CLEC4D, MBIP, RPL34, SLC3A2, ANXA1, STK4, NNT, RAD51C, AGER, PDE4D, NIPBL, EGFR, DAG1, ITGB8, COQ9, FCGR2B, POLB, PDE4B, SNAP29, FTSJ1, DNAH7, AZU1, HDAC1, FBXO2, PTRH2, RAB3GAP1, PLCG2, POLR3A, ZRANB3, RFC5, SMCHD1, PDPK1, AP3D1, DECR2, CHAT, CPNE1, ITGA3, IL18, HOXB3, TCF4, PARN, CCND2, RHBDD3, RTN2, CAV3, TSC2, LEFTY2, P2RY1, RAB11B, SMURF1, SLC20A2, STXBP2, VDAC1, COX15, ARHGEF7, FZD7, DLG4, POMT2, MAGEF1, ARRB2, RBBP8, IRGM, SLC22A4, FOXP3, ME2, JUP, ERCC8, SNRPB, RAB23, COL2A1, CXCL6, SMOC1, CLDN16, HCCS, TP53INP1, NEB, STAT5B, NNAT, PIK3CD, ATIC, GPR35, PTPN11, C4A, TEAD2, CSK, PXN, FOXF2, APOBEC3G, ATP2A3, GPR137B, PIGA, EXTL3, DTNA, ADIPOQ, TGDS, HLA-DRB1, CDKL5, TTN, PCSK9, GPT2, PFKL, MAML1, IL7R, PPP1R12A, NKAP, CACNG4, NCAPG2, ALCAM, WNT6, SLIT2, FGF20, IQCB1, EREG, NR2E1, ANPEP, OGFRL1, STH, PHEX, PKN3, NDN, PNPLA2, NR4A2, ATP2B1, VAMP3, DYNC1H1, PAK6, LETM1, GABRA2, CD14, KCNJ2, BMP7, SYNE2, GATA3, SAMHD1, APRT, BRD2, DET1, SNRPB2, ALG13, CLIC4, CLTC, CDC25A, DACT1, SF3B1, NQO1, PAX8, KEL, NDUFAF1, NR2F2, MAF, TMCO1, NANOS3, HLA-F, FXN, IFT172, NINJ2, SOCS1, GNE, DYSF, FMO1, DTX1, LAMC1, RPS18, ZSWIM6, TINF2, PEX1, SQSTM1, SPRR1A, TAF15, CCDC40, ZAP70, DLD, PTEN, BST2, TAF4B, NSUN2, USH2A, STAT2, NEDD4, IFNW1, PAK1, GLS, GNAT2, ATP2A1, CCR1, RNASEH2A, GBP3, FUT7, PRDX1, PPP1R12B, CAMTA1, TSEN2, WAS, ZFP36, TRIP11, WDR19, CSPP1, RPS4X, SPOP, NFIB, BIN1, SKIC8, UNC5C, MFAP5, HOOK2, SLC25A22, ATRX, USP4, MYL2, F7, CHMP5, PSAP, CNIH4, MGP, KPNB1, LAMA1, CNOT7, MKRN3, ZFYVE26, RPS6KA1, SURF4, DYNC2H1, TF, TM7SF3, OSBPL2, FLNB, ERCC3, PLXNB1, DNAJC5, SF3B3, CAV1, VAMP1, BRIP1, SLC25A5, OR1J4, RYR3, PLD1, FKRP, STOX1, SCAP, ZIC2, PRKCD, PDYN, SEMA5A, NUP88, GNB1, SOS2, TRPV4, PRKCI, RRAS, SLC3A1, RPL9, SIL1, DNMT3A, PAM, SLC19A1, RYR1, DDX1, NDUFA9, KIF1B, CD74, N4BP1, DDX3X, PSEN1, HMGB3, DCT, IL1B, PAF1, DNAH1, RPS6KC1, KLHL7, ARHGAP5, MED4, MAPK8, NFIX, GLRX5, DRD3, ERBB4, IDH2, PFKM, COG1, MMP9, EIF5A2, COP1, FBN1, DAPK1, SPINK5, GLRA1, CASP8, GRIK2, GBF1, ABL1, EDN1, TNIK, PUS3, SMAD6, SLC25A11, S100A14, RPL13A, IRF1, FRMD4A, CRYBB2, ATP6AP1, CHMP2B, HSPA6, NXT1, RBBP5, PTPRF, ENO1, ADAMTSL3, TFDP2, SF1, TBXAS1, SDHC, SLC4A5, VDR, ZNF304, PCCA, SLC29A3, CALCA, PSMB7, TNC, SLC15A2, RP1L1, WNT3, MAP3K1, PHC2, PLOD1, NIN, ENY2, SLC38A2, PPM1F, SMAD3, IGF1R, LMX1B, UNC13A, INVS, THBS1, PTPN6, SNX14, VPS11, IL19, HSP90AA1, SLC35B3, NDUFS2, NUP98, TPM3, LGMN, ABCD1, GRN, GABRD, COL8A2, DOCK8, TPMT, LDB1, CNTNAP1, PRELP, PITX2, FBXO5, GRM4, PTPN23, RRM2B, FBXW7, SMAD4, STIM1, D2HGDH, RPS3, PINK1, COL6A3, ADRA2B, BRAF, RNF11, MEOX1, DNAJB2, AXL, LRP5, MAP3K12, LFNG, RHOB, DDX21, CTTN, TRPM2, MYLK2, GNAT1, ADAR, TUBB3, CBX5, OR6Q1, SMC3, CX3CR1, DNAH10, PIN4, HLA-E, SLC22A5, FIS1, TRPS1, LMAN2L, NPC1, ARID4A, BGLAP, TARBP2, STAT3, COL9A1, DUSP22, TERF2IP, BCL2, PIAS4, ITPKA, MYH3, MRPL47, MVK, MEF2A, SOX14, ST3GAL1, VILL, GLUL, JAK2, ALDOA, KIF7, PLCG1, ARMCX1, MADD, MMP2, CYP26B1, TRIO, JUN, TTLL9, C8G, RIGI, GCG, KLHL17, KRT16, SKI, VAC14, NBN, RPL39, RDH14, WNK2, ROM1, TGFB1, SIX4, NODAL, F11R, CASQ1, TYRO3, FBXW11, SUCLG1, NDUFS1, NTNG1, MRPS14, NCF4, UNG, IRF5, YTHDF2, SLC18A2, AVP, TRIM21, EME2, OTX2, HMGB2, OBSCN, MYC, GSTP1, AHI1, MTRR, CAPN2, TMPO, SULF1, NOAZFP, IRAK4, WNT16, ATP6V0B, RAB8B, BTG1, PEX3, SWAP70, NCOR2, SOS1, FLT4, RAD9A, DDX3Y, HSD17B4, RPS11, RIMS2, TGFB1I1, DPYSL2, PLK1, STK3, DVL1, OSM, SH3KBP1, EDARADD, PRKCE, PEX12, PSMB10, STEEP1, HAP1, METTL5, SEH1L, HRH1, TERT, SOAT2, PPP1CA, YWHAB, BNC1, CLEC14A, CHRNA6, AVPR1A, LSM4, IL6, OPA1, NUP85, TNFAIP3, SFRP2, CYC1, SRI, MTNR1B, ZFP36L2, ACLY, IL15, FANCA, TK2, ANGPT1, PLSCR1, HIF1A, TUBGCP2, RGL1, LBR, TEK, TBC1D12, SLC25A1, GATA1, THUMPD2, SLBP, COL6A2, NEUROD2, CDH15, RORA, PCK2, BLM, MNAT1, ARID1B, PDCD4, MYF6, HTRA2, MCM3AP, CCNK, CD209, GPRC5B, SLC25A24, TKT, BID, SERPINE2, HSPA2, SETD1A, JUNB, THBS4, SCT, EEF1A1, VCP, KRAS, PRKG1, F2R, MAK, PTBP2, MCOLN3, CARD8, RFXAP, ALOX15B, CTSH, DRC4, HSPA4, KLHL22, TIMM8A, PYCR1, SORBS2, CDT1, AIRE, ISL1, SLC26A11, CDKN1C, NR1H2, GRB2, RTTN, PSMA6, TMEM126B, ATP6V1B2, FOXRED1, LAMP2, MUSK, MFGE8, SCARB2, BMPR2, FANCE, CTSK, TRPC4AP, CDCA2, GPC3, SLC5A8, PPP1R7, CUL7, DOCK6, BMP2, TSPAN7, ARHGEF3, SMARCAL1, HRAS, PATZ1, UAP1, SYTL2, RIF1, KCNMB4, NUP214, ECT2, MRPL1, RUNX1, SRP54, MED25, PRKAG3, PAPSS2, MID2, SH3BP4, TCF12, RASGRP1, CCNF, MAPK15, MUTYH, DUSP6, FBP1, FAM53C, RIMS3, CENPE, RHBDL2, GATAD2B, DHRS3, P2RX7, SHMT2, GBP6, SLAMF1, SIN3A, PSMB3, CHRNG, ERCC5, WASL, HSPB1, SKIC2, XRN2, TBX20, GPM6A, DSP, CD36, LIMK1, NUP107, WNT10A, ANK1, RPS6KA5, SOX7, RARA, NME2, ESR1, APOA2, NFIL3, CIB2, OCRL, CPS1, FYN, KIAA0753, CTSZ, RPL10A, SND1, ERBB3, MTFMT, MRAS, AKT1, ORMDL3, F9, FBXW8, NUP54, EIF2B1, PLCB1, SIRT7, DNASE1L3, CLCN2
